Paper: PMC4996388
Gene lists read by software from the paper's tables and supplementary files (Rummagene). Names were converted to human gene symbols, whatever the organism studied; row order is not kept.

Column: microarrays-04-00002.nxml--Symbol
Caption: respectively. The molecules involved in these networks are listed in Table 1 (IC) and **Table 2**  Molecules for Network 1, PACAP 6 h for the Penumbra (P)ABCA7DGUOKPHEXGABARAPL2FILIP1C11orf63PAPOLBKRT82PGK2FYCO1ODF2ZFC3H1CNTN2APPNRP1TECPR2NAV2COL14A1AGO4C11orf53CAMK1DCOL8A1GCN1L1FAM19A4MCTP2NSRP1 (=Ccdc55)C5orf15GIMAP4PHF20L1KLF12SHOX2Caspase 3/7collagenEndothelinmediator
Genes (30): ABCA7 FYCO1 ODF2 SHOX2 MCTP2 APP CNTN2 PAPOLB GCN1 FILIP1 NAV2 KLF12 TAFA4 ZFC3H1 GIMAP4 COL14A1 PHF20L1 TECPR2 POU2AF2 NRP1 CAMK1D JHY GABARAPL2 PHEX AGO4 KRT82 PGK2 C5orf15 COL8A1 DGUOK
